Paper: PMC8974941
Gene lists read by software from the paper's tables and supplementary files (Rummagene). Names were converted to human gene symbols, whatever the organism studied; row order is not kept.

Column: bls-2-117-s006.doc-0-Gene
Caption: Supplemental Digital Content
Genes (5): HOXA4, HOXD4, HOXC4, GAPDH, HOXB4
